Gene lists read by software from the paper's tables and supplementary files (Rummagene). Names were converted to human gene symbols, whatever the organism studied; row order is not kept.

Genes (1386): AAAS, AAR2, ABCB6, ABCD1, ABCD3, ABCE1, ABCF1, ABCF2, ABCF3, ABLIM1, ACAA1, ACAA2, ACAD9, ACADVL, ACAT1, ACAT2, ACOT9, ACSL3, ACTBL2, ACTG1, ACTN1, ACTN4, ACTR10, ACTR1A, ACTR2, ACTR3, ADSL, AFG3L2, AGPAT5, AGPS, AHCY, AHNAK, AHSA1, AIFM1, AIMP1, AK1, AK4, AKR1C2, AKR1C3, ALDH18A1, ALDH1B1, ALDH3A1, ALDH3B1, ALDOC, ALG1, ALG5, ALPL, ALYREF, ANAPC7, ANXA1, ANXA11, ANXA3, ANXA6, AP1B1, AP2A1, AP2A2, AP2M1, AP3B1, AP3D1, APEX1, APRT, ARF4, ARF5, ARF6, ARHGAP1, ARHGEF1, ARHGEF2, ARID1A, ARID1B, ARIH1, ARL6IP5, ARMC8, ARMCX3, ARPC2, ARPC3, ASH2L, ASNS, ASPH, ATAD3A, ATAD3B, ATL3, ATN1, ATP1B1, ATP1B3, ATP2A2, ATP5F1C, ATP5MF, ATP5MG, ATP5PD, ATP5PO, ATP6V0A2, ATP6V0D1, ATP6V1A, ATP6V1B2, ATP6V1E1, ATP6V1H, ATXN10, ATXN2, ATXN2L, AURKA, AURKB, AVEN, B3GALT6, BAG1, BAG2, BANF1, BASP1, BAZ1A, BAZ1B, BCCIP, BCKDK, BCL9L, BCLAF1, BIRC6, BRAT1, BRD4, BST2, BTF3, BUB3, BUD13, BUD31, BYSL, BZW2, C1QBP, C1orf35, C8orf33, CACTIN, CACYBP, CAD, CAMK2D, CAND1, CANX, CAP1, CAPNS1, CAPRIN1, CAPZA1, CAPZA2, CAPZB, CARS2, CAST, CAV1, CAV2, CAVIN1, CBLL1, CBR1, CBX4, CBX8, CC2D1A, CCAR1, CCAR2, CCDC137, CCDC50, CCDC59, CCDC61, CCDC86, CCDC9, CCDC9B, CCNK, CCNL1, CCNT1, CCT3, CCT4, CCT6A, CCT7, CCT8, CD109, CD55, CD59, CDC42BPA, CDC42BPB, CDC5L, CDC73, CDH13, CDIPT, CDK12, CDK2, CDK9, CEP78, CFAP20, CFL2, CHD4, CHERP, CHMP4B, CHMP5, CHORDC1, CHST14, CHTF8, CHTOP, CIRBP, CKAP4, CLASRP, CLCC1, CLIC4, CLINT1, CLK1, CLK3, CLP1, CLPB, CLPTM1, CLPTM1L, CLTC, CLU, CNBP, CNN2, CNOT1, CNOT9, CNP, CNPY2, COASY, COG3, COL15A1, COL8A1, COMTD1, COPA, COPB1, COPB2, COPE, COPG2, COPS2, COPS3, COPS4, COPS5, COPS6, CORO1C, CORO2A, COX15, CPNE8, CPS1, CPSF1, CPSF2, CPSF3, CPSF4, CPSF6, CPSF7, CPT1A, CREB5, CRIP1, CRIP2, CRTAP, CS, CSE1L, CSNK1D, CSRP2, CSTF2, CSTF2T, CSTF3, CTBP1, CTNNA1, CTNNB1, CTPS1, CTPS2, CTR9, CTTN, CTU1, CUL1, CUL2, CUL3, CUL4A, CUL4B, CWC25, CXXC1, CYB5R3, CYCS, DAP3, DARS1, DARS2, DBN1, DBT, DDB1, DDOST, DDX1, DDX10, DDX17, DDX18, DDX21, DDX23, DDX24, DDX28, DDX42, DDX46, DDX49, DDX52, DDX54, DDX56, DDX6, DECR2, DEK, DERL1, DHCR7, DHRS7B, DHX15, DHX30, DHX36, DHX40, DHX9, DIAPH2, DIDO1, DIMT1, DIPK2A, DKC1, DLD, DLG1, DLST, DNAAF5, DNAJA1, DNAJA2, DNAJA3, DNAJB1, DNAJB4, DNAJC10, DNAJC11, DNAJC13, DNM1L, DNM2, DNMT1, DPH1, DPM1, DPY19L1, DRG1, DRG2, DSG2, DST, DUS3L, DUSP23, DUT, DYNC1H1, DYNC1LI1, EBNA1BP2, EBP, EDC3, EDIL3, EEF1A2, EEF1D, EEF1G, EEF2, EFHD2, EGFR, EHD1, EHD2, EHD4, EIF2S1, EIF2S2, EIF3D, EIF3E, EIF3F, EIF3G, EIF3I, EIF3L, EIF3M, EIF4A1, EIF4ENIF1, EIF5, ELAC2, ELAVL1, ELMO2, ELOA, ELOB, ELOC, EMC1, EMD, EME1, ENKD1, ENO1, EPHA2, EPHX1, EPPK1, EPRS1, ERAL1, ERGIC1, ERH, ERLIN2, ESYT2, ETF1, ETFA, EWSR1, EXOSC10, FADS1, FADS2, FADS3, FAF2, FAM120A, FAM120C, FAM76B, FANCD2, FANCI, FAR1, FARP1, FARSB, FASN, FASTKD4, FBL, FBLL1, FBXL18, FEN1, FGF2, FHL1, FIP1L1, FKBP4, FLII, FLOT1, FMR1, FOCAD, FOLR1, FSCN1, FTH1, FTSJ3, FUBP1, FUS, FXR1, FXR2, G3BP2, G6PD, GALNT1, GALNT2, GAPVD1, GART, GATAD2A, GATAD2B, GCLM, GDI2, GEMIN4, GGCX, GID8, GJA1, GLS, GNAI1, GNAI3, GNG12, GNL3, GOLIM4, GOLPH3, GPATCH8, GPI, GPRC5A, GPS1, GPS2, GPX8, GSE1, GSK3B, GSTP1, GTF2E2, GTF2I, GTPBP4, H1-1, H1-10, H1-2, H1-3, H1-5, H3C15, HABP4, HACD3, HACL2, HADHA, HADHB, HAT1, HAX1, HCFC1, HDAC1, HDAC2, HDAC3, HDGF, HDHD5, HEATR1, HECTD1, HELLS, HELZ, HERC2, HIF1A, HLA-A, HLA-B, HMG20A, HNRNPA0, HNRNPH1, HNRNPH2, HNRNPK, HNRNPL, HP1BP3, HPRT1, HS2ST1, HSD17B10, HSD17B11, HSD17B12, HSDL2, HSP90AB1, HSPBP1, HSPD1, HSPH1, HTATSF1, HTRA2, HUWE1, HYOU1, IDH2, IFITM3, IFRD2, IGF2BP1, IGF2BP3, IGSF10, ILF2, ILF3, IMMT, IMP3, IMPDH2, INF2, INTS3, IPO11, IPO4, IPO7, IPO9, IQGAP2, IQGAP3, IRF2BP2, IST1, ITCH, ITGAV, ITGB1, ITM2B, ITPA, ITPR1, ITPR3, JUP, KARS1, KAT7, KCTD10, KDM2A, KHDRBS1, KHDRBS3, KHSRP, KIF22, KIF23, KIF2A, KLF4, KNOP1, KPNA1, KPNA2, KPNB1, KRR1, KTN1, KYNU, L1CAM, LANCL1, LARP1, LARS1, LARS2, LAS1L, LASP1, LBR, LDB1, LDHB, LENG8, LENG9, LETM1, LETMD1, LGALS1, LGALS3BP, LIMCH1, LMF2, LMNA, LMNB1, LMO7, LONP1, LPCAT4, LPGAT1, LPL, LPP, LRPPRC, LRRC40, LRRC47, LRRC59, LRRFIP2, LRSAM1, LSM11, LSM12, LSM14A, LSM4, LUC7L, LUC7L2, LYAR, MAGED2, MAGT1, MAK16, MAP2K1, MAP4, MAP7, MARCHF5, MAT2A, MBNL1, MBOAT7, MCAM, MCM2, MCM4, MCM5, MCM6, MCM7, MCRIP2, MDH2, MDN1, MED14, MEMO1, MEN1, MEST, MET, METTL15, MFAP1, MFN2, MGST1, MIA3, MIB1, MINK1, MISP, MKI67, MKLN1, MLF2, MMS19, MORF4L1, MORF4L2, MPG, MRE11, MRPL11, MRPL14, MRPL15, MRPL16, MRPL21, MRPL3, MRPL37, MRPL43, MRPL44, MRPL47, MRPS11, MRPS15, MRPS22, MRPS27, MRPS34, MRPS5, MRPS7, MRPS9, MSH2, MTA2, MTARC1, MTCH2, MTDH, MTG1, MTG2, MTHFD1, MTHFD1L, MTOR, MTPAP, MTX1, MUS81, MVP, MYBBP1A, MYH10, MYH14, MYH9, MYL12A, MYL12B, MYL6, MYL6B, MYL9, MYO1B, MYO1C, MYO1E, MYO6, MYOF, NAP1L1, NAP1L4, NARS1, NAT10, NBR1, NCAPD2, NCAPD3, NCAPG, NCAPG2, NCBP1, NCBP2AS2, NCLN, NCOA5, NCOR2, NDC1, NDFIP1, NDUFA10, NDUFA5, NDUFA9, NDUFB10, NDUFB3, NDUFB6, NDUFS1, NEDD4, NEDD4L, NEK7, NEXN, NFIB, NFIC, NHSL3, NME1, NMNAT1, NNMT, NNT, NOA1, NOC2L, NOC4L, NOL6, NONO, NOP16, NOP2, NOP53, NOP56, NOP58, NOSIP, NPEPPS, NPLOC4, NPM1, NQO1, NR3C1, NRM, NSF, NSUN2, NSUN4, NSUN5, NT5DC2, NT5E, NTHL1, NUCLEOLIN, NUFIP2, NUP133, NUP153, NUP155, NUP160, NUP188, NUP205, NUP210, NUP85, NUP88, NUP93, NUP98, NUSAP1, OAS3, OAT, ODF2, OGFR, OGT, OPA1, ORC3, OXA1L, OXSR1, P4HB, PA2G4, PABPC1, PABPC4, PABPN1, PAICS, PAK4, PALLD, PARP1, PARVA, PARVB, PATL1, PAXBP1, PC, PCBP1, PCBP2, PCF11, PCK2, PCM1, PCNA, PDCD6, PDCD7, PDE3A, PDE4D, PDHB, PDIA6, PDLIM5, PDLIM7, PDS5A, PDS5B, PDXDC1, PDZD11, PES1, PEX11B, PFKL, PFKM, PFN1, PGAM5, PGD, PGRMC2, PHB2, PHF3, PHF5A, PHF6, PHLDA1, PI4K2A, PIAS1, PIAS2, PIAS3, PIEZO1, PIEZO2, PIGS, PIK3R4, PIP5K1A, PKN2, PKN3, PKP3, PLAA, PLEC, PLIN3, PLK1, PLOD1, PLRG1, PLS3, PLSCR1, PNMA2, PNN, PNPLA4, POLA1, POLD1, POLDIP3, POLR1C, POLR1E, POLR2A, POLR2B, POLR2E, POLR3A, POLRMT, POM121, POM121C, PON2, POTEJ, PPFIBP1, PPHLN1, PPIG, PPIL1, PPME1, PPP1CA, PPP1CC, PPP1R10, PPP1R12A, PPP1R13L, PPP2R1A, PPP2R5C, PPP2R5D, PQBP1, PRAF2, PRDX1, PRIM1, PRIM2, PRKAA1, PRKACB, PRKDC, PRMT3, PRORP, PRP4K, PRPF19, PRPF31, PRPF38A, PRPF38B, PRPF4, PRPF40A, PRPF6, PRPF8, PRPSAP1, PRRC2A, PRRC2C, PRSS21, PSAT1, PSIP1, PSMA2, PSMA3, PSMA4, PSMA5, PSMA6, PSMB1, PSMB2, PSMB3, PSMB4, PSMB5, PSMB6, PSMB7, PSMC1, PSMC2, PSMC3, PSMC4, PSMC5, PSMD1, PSMD11, PSMD12, PSMD13, PSMD14, PSMD3, PSMD4, PSMD5, PSMD6, PSMD7, PSME4, PSPC1, PSRC1, PTBP1, PTDSS1, PTGES2, PTP4A1, PTPMT1, PTPN23, PTRH1, PTRH2, PUF60, PUM1, PUM2, PUM3, PXMP2, QPCTL, QRICH1, RAB14, RAB1A, RAB31, RAB32, RAB34, RAB5A, RAB7A, RAB9A, RACK1, RAD23A, RAD23B, RAD50, RAD54L2, RAE1, RAI14, RALY, RAN, RANBP1, RANBP9, RANGAP1, RAP2C, RARS1, RAVER1, RBBP4, RBBP6, RBM12B, RBM14, RBM15, RBM15B, RBM17, RBM25, RBM26, RBM33, RBM42, RBM6, RBMX, RBMX2, RBMXL1, RCL1, RCN2, RDH11, RECQL, REEP4, RER1, RERE, REXO4, RFC1, RFC2, RFC3, RFC4, RFC5, RHOA, RHOT2, RIF1, RNF19A, RNF213, RNF25, RNPC3, RPL10, RPL10A, RPL11, RPL13, RPL14, RPL15, RPL18, RPL18A, RPL19, RPL21, RPL22, RPL23, RPL23A, RPL26L1, RPL27, RPL28, RPL30, RPL31, RPL32, RPL34, RPL35A, RPL36, RPL36AL, RPL37A, RPL38, RPL4, RPL5, RPL6, RPL7L1, RPL8, RPL9, RPLP1, RPLP2, RPN1, RPN2, RPRD1B, RPRD2, RPS11, RPS12, RPS13, RPS14, RPS15, RPS16, RPS17, RPS18, RPS19, RPS19BP1, RPS2, RPS20, RPS23, RPS24, RPS25, RPS27, RPS27L, RPS29, RPS3, RPS3A, RPS4X, RPS5, RPS6, RPS6KA1, RPS6KB2, RPS7, RPS8, RPS9, RPUSD3, RPUSD4, RRBP1, RRM1, RRP12, RRP1B, RRP36, RRP8, RRS1, RSL1D1, RSRC1, RTCB, RTN4, RTRAF, RUVBL1, RUVBL2, SACK1A, SAE1, SAFB, SAFB2, SAMHD1, SAMM50, SAP18, SAP30BP, SCAMP1, SCAMP3, SCCPDH, SCD, SCFD2, SCYL1, SDAD1, SDCBP, SDHA, SEC13, SEC16A, SEC22A, SEC22B, SEC23A, SEC23B, SEC63, SEMA3B, SENP1, SENP2, SERBP1, SERPINH1, SF1, SF3A1, SF3A2, SF3A3, SF3B1, SF3B2, SF3B3, SF3B4, SF3B5, SF3B6, SFN, SFPQ, SFXN1, SFXN3, SGPL1, SKIC3, SKIC8, SKP1, SLC12A2, SLC12A7, SLC16A1, SLC16A3, SLC1A4, SLC1A5, SLC25A1, SLC25A11, SLC25A12, SLC25A13, SLC25A24, SLC25A3, SLC25A4, SLC25A5, SLC25A6, SLC27A4, SLC2A1, SLC30A7, SLC38A2, SLC38A5, SLC39A10, SLC39A13, SLC39A14, SLC39A7, SLC3A2, SLC4A1AP, SLC4A7, SLC7A2, SLTM, SLX9, SMARCA2, SMARCA4, SMARCA5, SMARCAL1, SMARCB1, SMARCC1, SMARCC2, SMARCD1, SMARCD2, SMARCE1, SMC3, SMC4, SMPD4, SNAP23, SND1, SNIP1, SNRNP200, SNRNP48, SNRPA, SNRPA1, SNRPB2, SNRPC, SNRPD1, SNRPD2, SNRPD3, SNRPE, SNRPF, SNTB2, SNW1, SNX33, SON, SORBS2, SORBS3, SPART, SPTBN1, SPTBN2, SPTY2D1, SRCAP, SRP14, SRP54, SRP68, SRPRA, SRPRB, SRRM1, SRRT, SRSF1, SRSF10, SRSF7, SRSF9, SSBP1, SSBP2, SSBP3, SSR4, STAT1, STAT3, STEAP3, STK39, STOM, STOML2, STRAP, STT3B, SUCLG2, SUMO3, SURF4, SYDE1, SYNCRIP, SYNPO, TAF15, TAGLN, TAGLN2, TALDO1, TAMM41, TAOK1, TAOK2, TAP1, TARS1, TBC1D10B, TBC1D2, TBK1, TBL1XR1, TBL2, TBL3, TCAF1, TCERG1, TCF20, TCIRG1, TCP1, TDRD3, TECR, TELO2, TES, TEX10, TFAM, TFB1M, TFB2M, TFIP11, TFRC, THEM6, THRAP3, TIMM50, TJP2, TLN1, TMEM11, TMEM165, TMEM214, TMEM59, TMOD1, TMPO, TMT1A, TNFAIP1, TNFAIP2, TNK1, TNPO1, TNPO3, TOE1, TOMM20, TOMM34, TOMM40, TOMM5, TOP1, TOP3B, TOR1AIP1, TOR4A, TOX4, TPD52, TPM1, TPM2, TPM4, TPR, TPRN, TRAF2, TRAF4, TRAM1, TRAP1, TRIM25, TRIM28, TRIM32, TRIP12, TRIP13, TRMT10C, TSG101, TSLIG3A, TSLIG3B, TTC9C, TTYH3, TUBA1B, TUBA1C, TUBA4A, TUBAL3, TUBB3, TUBB4A, TUBB6, TUBB8, TUBGCP2, TUBGCP4, TUFM, TUSC1, TWF1, TWF2, TXNRD1, U2AF1, U2AF2, U2SURP, UBA2, UBA52, UBAP2, UBAP2L, UBE2I, UBE2L3, UBE3A, UBE3C, UBE4B, UBL4A, UBLCP1, UBQLN1, UBQLN2, UBR1, UBR2, UBR4, UBR5, UCHL5, UCK2, UGDH, UGT8, UHRF1, UMPS, UNC13D, UNC45A, UPF1, UQCRC2, UQCRQ, URB1, USP10, USP39, USP5, USP6NL, USP7, USP8, UTP14A, UTP15, UTP18, UTP20, UTP4, VANGL1, VAPA, VAPB, VARS1, VDAC1, VDAC2, VDAC3, VIRMA, VKORC1L1, VPS28, VPS35L, VPS37B, VPS39, VPS4A, VPS4B, VRK1, WASL, WBP11, WBP2, WDR26, WDR33, WDR5, WIZ, WRNIP1, WTAP, WWP1, XPO1, XPO5, XPO7, XPOT, XRCC5, XRCC6, XRN2, YARS1, YARS2, YBX1, YIF1A, YTHDC1, YWHAG, YWHAH, YWHAQ, YWHAZ, ZC2HC1A, ZC3H13, ZC3H14, ZC3H15, ZC3H18, ZC3H4, ZC3HAV1, ZFR, ZMPSTE24, ZNF318, ZNF622, ZNF638, ZNF777, ZNRD2, ZW10, ZYX
Column: elife-87386-supp1.xlsx-Biological_replicate_1-Gene_names

Genes (1561): AAAS, ABCB6, ABCD3, ABCF1, ABCF2, ABCF3, ABHD12, ABHD15, ABLIM1, ACAA1, ACAA2, ACAD9, ACADVL, ACAT1, ACIN1, ACOT9, ACSL3, ACTBL2, ACTG1, ACTN1, ACTN4, ACTR10, ACTR1A, ACTR2, ACTR3, ADAR, ADSL, AFG2B, AFG3L2, AGPAT1, AGPAT5, AGPS, AHNAK, AHSA1, AIDA, AIFM1, AIMP1, AK4, AKAP17A, AKR1C3, ALDH18A1, ALDH1B1, ALDH3B1, ALG1, ALG12, ALG2, ALG3, ALG5, ALPL, ALYREF, ANAPC2, ANAPC7, ANXA1, AP1B1, AP1G1, AP1M1, AP2A1, AP2A2, AP2M1, AP3B1, AP3D1, APTX, AQR, ARF4, ARF5, ARF6, ARHGAP1, ARHGAP23, ARHGEF2, ARHGEF39, ARHGEF7, ARIH1, ARL1, ARL6IP5, ARL8B, ARMCX3, ARPC1B, ARPC2, ARPC3, ARRDC3, ASCC3, ASNS, ASPH, ATAD1, ATAD2, ATAD3A, ATAD3B, ATL3, ATN1, ATP1A1, ATP1B1, ATP1B3, ATP2A2, ATP2C1, ATP5F1C, ATP5MF, ATP5MG, ATP5MK, ATP5PD, ATP5PO, ATP6V0A1, ATP6V0A2, ATP6V0D1, ATP6V1A, ATP6V1E1, ATP6V1H, ATR, ATXN10, ATXN2, ATXN2L, AURKA, AURKB, AVEN, B3GALT6, B4GALT1, BAG1, BAG2, BASP1, BAZ1B, BCAP31, BCKDK, BCLAF1, BIRC2, BIRC6, BMS1, BNIP2, BRAT1, BST2, BTBD9, BUB3, BUD13, BUD31, BYSL, BZW2, C1QBP, C1orf35, CACTIN, CAD, CALU, CAND1, CANX, CAP1, CAPN2, CAPRIN1, CAPZA1, CAPZA2, CAPZB, CARS2, CASK, CAV1, CAV2, CAVIN1, CBLL1, CBX4, CBX8, CC2D1A, CCAR2, CCDC127, CCDC137, CCDC50, CCDC59, CCDC9B, CCN1, CCNK, CCNL1, CCNT1, CCT3, CCT4, CCT6A, CCT7, CCT8, CD109, CD44, CD55, CD59, CDC42BPB, CDC6, CDC73, CDH13, CDH2, CDIPT, CDK12, CDK2, CDK5, CDK9, CDKN2A, CDKN2AIP, CEBPZ, CEP78, CERS2, CFAP20, CHCHD3, CHD4, CHD7, CHERP, CHMP2A, CHORDC1, CHST14, CHTF8, CHTOP, CISD2, CIT, CKAP4, CLASP2, CLASRP, CLCC1, CLIC4, CLINT1, CLK1, CLK2, CLK3, CLP1, CLPTM1L, CLTA, CLTC, CLU, CNBP, CNDP2, CNN2, CNOT1, CNP, COL8A1, COPA, COPB1, COPB2, COPE, COPG2, COPS2, COPS3, COPS4, COPS6, COPS8, COQ8B, CORO1C, COX15, COX4I1, COX5A, COX5B, COX6C, CPEB4, CPNE8, CPS1, CPSF1, CPSF2, CPSF3, CPSF4, CPSF6, CPSF7, CPT1A, CREB5, CRIP1, CRIP2, CRTAP, CS, CSE1L, CSNK1E, CSNK2A2, CSRP2, CST1, CTBP1, CTNNA1, CTNNA2, CTNNB1, CTPS1, CTPS2, CTR9, CUL1, CUL2, CUL3, CUL4A, CUL4B, CWC22, CWC25, CXCR4, CYB5R3, CYC1, DAB2, DAD1, DAP3, DARS1, DARS2, DBN1, DCAF10, DCAF7, DDB1, DDI2, DDOST, DDX1, DDX10, DDX17, DDX18, DDX19A, DDX21, DDX23, DDX24, DDX28, DDX42, DDX46, DDX52, DDX54, DDX56, DDX6, DEGS1, DEK, DERL1, DGCR8, DHCR7, DHRS7B, DHX15, DHX30, DHX33, DHX34, DHX36, DHX40, DHX9, DIABLO, DIAPH1, DIDO1, DIMT1, DIPK2A, DKC1, DLD, DLG1, DLST, DNAAF5, DNAJA1, DNAJA2, DNAJA3, DNAJB1, DNAJB12, DNAJB2, DNAJB4, DNAJB6, DNAJC10, DNAJC11, DNAJC13, DNAJC19, DNAJC7, DNASE1L1, DNM1L, DNM2, DNMT1, DPH1, DPM1, DPY19L1, DPYSL3, DRG1, DRG2, DSG2, DST, DUS3L, DUSP11, DUSP14, DUSP23, DYNC1H1, DYRK1A, EBF2, EBP, ECHDC1, EDC3, EDC4, EDIL3, EEF1D, EEF1G, EEF2, EFR3A, EGFR, EHD1, EHD2, EHD4, EHMT1, EHMT2, EIF2AK2, EIF2B2, EIF2S1, EIF2S2, EIF3D, EIF3E, EIF3F, EIF3G, EIF3I, EIF3L, EIF3M, EIF4A1, EIF4A2, ELAC2, ELAVL1, ELOB, ELOVL1, EMC1, EMD, EME1, ENO1, EPB41L2, EPHA2, EPHX1, EPPK1, EPRS1, ERAL1, ERGIC1, ERH, ERLIN2, ESYT2, ETFA, ETV6, EWSR1, EXT1, FADS1, FADS2, FADS3, FAF2, FAM120A, FAM120C, FAM76A, FAM76B, FANCD2, FANCI, FAR1, FARP1, FARSB, FASN, FASTKD4, FAU, FBL, FBLL1, FBXL15, FBXL18, FBXL19, FBXO22, FEN1, FGF2, FHL1, FHL3, FHOD1, FIP1L1, FKBP11, FLII, FLNA, FLOT1, FLOT2, FMR1, FOCAD, FOLR1, FPGS, FRYL, FTSJ3, FUBP1, FUS, FXR1, FXR2, G3BP2, G6PD, GALNT1, GALNT2, GAPVD1, GART, GATAD2B, GCLM, GDF15, GDI2, GEMIN2, GEMIN4, GGCX, GID8, GIT1, GJA1, GLE1, GLMN, GLRX3, GLS, GLT8D2, GNA11, GNAI1, GNAI3, GNB1, GNB2, GNB4, GNE, GNG12, GNL3, GOLIM4, GOLPH3, GOLT1B, GOSR1, GOSR2, GPAA1, GPATCH8, GPC1, GPD2, GPI, GPRC5A, GPS1, GPX8, GRB10, GSK3B, GSN, GTF2I, GTF3C2, GTF3C3, GTF3C4, GTPBP4, GYS1, H1-1, H1-10, H1-2, H1-3, H1-4, H1-5, H3-7, H3C1, H3C15, HABP4, HACD3, HACL2, HADHA, HADHB, HAT1, HAX1, HCFC1, HDAC1, HDAC2, HDHD5, HEATR1, HECTD1, HELLS, HIF1A, HIGD1A, HK1, HLA-A, HLA-C, HM13, HMGB1, HNRNPA0, HNRNPH1, HNRNPH2, HNRNPK, HNRNPL, HNRNPU, HP1BP3, HS2ST1, HSD17B10, HSD17B11, HSD17B12, HSD17B4, HSDL2, HSP90AB1, HSPA2, HSPBP1, HSPD1, HSPH1, HTRA2, HUWE1, HYOU1, IDH2, IDH3A, IDH3B, IFITM2, IFITM3, IGF2BP3, IGSF10, ILF2, ILF3, IMMT, IMP3, IMPDH2, INF2, INPPL1, INTS3, INTS5, INTS6, INTS7, IPO11, IPO4, IPO7, IPO8, IPO9, IQGAP2, IQGAP3, IQSEC1, IRAK1, IST1, ITCH, ITGB1, ITM2B, ITPR1, ITPR3, ITPRIP, JAGN1, JUP, KANK2, KARS1, KCNN4, KCTD10, KCTD13, KCTD3, KDELR1, KDELR2, KDELR3, KDM2A, KHDRBS1, KHDRBS3, KHSRP, KIAA2013, KIDINS220, KIF1C, KIF20A, KIF22, KIF7, KIRREL1, KLF4, KPNA2, KPNB1, KTN1, L1CAM, L2HGDH, LAMTOR1, LANCL1, LARP1, LARP4, LARS1, LARS2, LAS1L, LASP1, LBR, LCLAT1, LDB1, LDHB, LENG8, LETM1, LETMD1, LGALS1, LGALS3BP, LGALS8, LIG4, LIMCH1, LIMS1, LIMS2, LMAN1, LMBRD2, LMF2, LMNA, LMNB1, LMO7, LONP1, LPCAT4, LPGAT1, LPL, LPP, LRPPRC, LRRC40, LRRC59, LRRFIP2, LRSAM1, LSM11, LSM12, LSM14A, LSM4, LUC7L, LUC7L2, LYN, MACROH2A1, MAGED2, MAGT1, MAK16, MAN1A2, MAN1B1, MAP2K3, MAP7, MARCHF5, MAT2A, MAU2, MAZ, MBNL1, MBOAT7, MCAM, MCAT, MCL1, MCM2, MCM4, MCM5, MCM6, MCM7, MCU, MDFIC, MDH2, MDN1, MED23, MEMO1, MEN1, MEPCE, MEST, METTL9, MFAP1, MGST1, MGST3, MICU1, MICU2, MKLN1, MLF2, MMS19, MON2, MORF4L1, MORF4L2, MPG, MRE11, MRPL14, MRPL16, MRPL20, MRPL21, MRPL23, MRPL24, MRPL3, MRPL37, MRPL38, MRPL4, MRPL42, MRPL43, MRPL44, MRPL47, MRPS11, MRPS15, MRPS18B, MRPS22, MRPS23, MRPS25, MRPS26, MRPS27, MRPS34, MRPS5, MRPS6, MRPS7, MRPS9, MSH2, MTA2, MTARC1, MTCH2, MTCL2, MTHFD1, MTHFD1L, MTOR, MTPAP, MTREX, MTX1, MUS81, MYBBP1A, MYH10, MYH11, MYH14, MYH9, MYL12A, MYL12B, MYL6, MYL6B, MYL9, MYO1B, MYO1C, MYO1E, MYO5A, MYO6, MYOF, NAP1L1, NAT10, NCAPD2, NCAPD3, NCAPG, NCAPG2, NCBP1, NCBP2AS2, NCKAP1, NCLN, NCOA5, NCOR2, NDC1, NDFIP1, NDFIP2, NDUFA10, NDUFA12, NDUFA13, NDUFA5, NDUFA6, NDUFA8, NDUFA9, NDUFB10, NDUFB6, NDUFB9, NDUFS1, NDUFS2, NDUFV1, NDUFV2, NEDD4, NEDD4L, NEFH, NEK6, NEK7, NEXN, NFIB, NFX1, NIFK, NIPSNAP1, NLK, NME1, NME6, NMNAT1, NNMT, NNT, NOA1, NOB1, NOC2L, NOC3L, NOC4L, NOL9, NONO, NOP53, NOP56, NOP58, NPEPPS, NPLOC4, NPM1, NRM, NSF, NSUN2, NSUN5, NT5DC2, NT5E, NTHL1, NUCLEOLIN, NUDT21, NUFIP2, NUP133, NUP153, NUP155, NUP160, NUP188, NUP205, NUP210, NUP85, NUP88, NUP93, NUP98, NUS1, NUSAP1, OAS3, OAT, OCIAD2, OGFR, OGT, OPA1, OPA3, OSMR, OTULIN, OTULINL, OXA1L, P4HB, PABPC1, PABPC4, PACSIN3, PAF1, PAICS, PAK4, PARP1, PARVA, PARVB, PAXBP1, PC, PCBP1, PCBP2, PCF11, PCK2, PCNA, PDCD11, PDCD6, PDCD7, PDE3A, PDE4D, PDHA1, PDHB, PDIA6, PDK1, PDK3, PDLIM7, PDS5A, PDS5B, PDXDC1, PEG10, PELP1, PES1, PEX11B, PFKL, PFKM, PFKP, PGAM5, PGRMC2, PHB2, PHF3, PHF5A, PHIP, PI4K2A, PIAS1, PIEZO1, PIEZO2, PIGS, PIGT, PIK3C2A, PIN1, PIP4K2A, PIP4K2C, PISD, PKN2, PKN3, PKP3, PKP4, PLAA, PLAUR, PLD3, PLEC, PLEKHA2, PLEKHG3, PLEKHH3, PLK1, PLOD1, PLOD2, PLPP2, PLS3, PLSCR1, PNMA2, PNN, PNPLA4, PNPLA6, PNRC1, POLD1, POLDIP3, POLR1E, POLR2A, POLR2B, POLR2C, POLRMT, POM121, POM121C, PON2, POTEJ, PPFIBP1, PPHLN1, PPIG, PPIL1, PPL, PPME1, PPP1CA, PPP1CC, PPP1R10, PPP1R12A, PPP1R13L, PPP2R1A, PPP2R5A, PPP2R5C, PPP2R5D, PPP2R5E, PPP6C, PQBP1, PRAF2, PRDX1, PRIM1, PRKAA1, PRKACB, PRKCA, PRKCSH, PRKD3, PRKDC, PRMT3, PRNP, PROCR, PRORP, PRP4K, PRPF19, PRPF31, PRPF38A, PRPF38B, PRPF40A, PRPF6, PRPF8, PRPSAP1, PRPSAP2, PRRC2A, PRRC2B, PRRC2C, PRRG1, PRSS21, PSMA2, PSMA3, PSMA4, PSMA5, PSMA6, PSMA7, PSMB1, PSMB2, PSMB3, PSMB4, PSMB5, PSMB6, PSMB7, PSMC1, PSMC2, PSMC3, PSMC4, PSMC5, PSMD1, PSMD11, PSMD12, PSMD13, PSMD14, PSMD3, PSMD5, PSMD6, PSMD7, PSPC1, PTBP1, PTDSS1, PTGES2, PTP4A1, PTP4A2, PTPMT1, PTRH1, PTRH2, PUF60, PUM1, PUM2, PUM3, PWP2, PXMP2, PXMP4, PXN, QPCTL, QRICH1, RAB10, RAB14, RAB21, RAB32, RAB5A, RAB5B, RAB5C, RAB7A, RACK1, RAD50, RAE1, RAI14, RALY, RAN, RANBP6, RANBP9, RANGAP1, RAP2A, RARS1, RAVER1, RBBP4, RBBP6, RBBP7, RBM12B, RBM14, RBM15, RBM15B, RBM17, RBM25, RBM26, RBM27, RBM33, RBM42, RBM6, RBMX, RBMXL1, RBX1, RCC1L, RCN2, RDH11, RDX, RECQL, REPIN1, RER1, RFC1, RFC2, RFC3, RFC4, RFC5, RFT1, RHBDD1, RHOF, RIC8A, RICTOR, RIF1, RIMOC1, RNF126, RNF149, RNF19A, RNF19B, RNF213, RNF24, RNF25, RNGTT, RNPC3, RO60, RPL10, RPL10A, RPL11, RPL13, RPL14, RPL15, RPL18, RPL18A, RPL19, RPL21, RPL22, RPL23, RPL23A, RPL27, RPL28, RPL30, RPL31, RPL32, RPL34, RPL35A, RPL36, RPL36AL, RPL37A, RPL38, RPL4, RPL5, RPL6, RPL7, RPL7L1, RPL8, RPL9, RPLP1, RPLP2, RPN1, RPN2, RPRD1B, RPRD2, RPS10, RPS11, RPS12, RPS13, RPS14, RPS15, RPS16, RPS17, RPS18, RPS19, RPS2, RPS20, RPS23, RPS24, RPS25, RPS27, RPS27L, RPS29, RPS3, RPS3A, RPS4X, RPS5, RPS6, RPS6KA1, RPS6KA3, RPS7, RPS8, RPS9, RPUSD4, RRAS2, RRP12, RRP1B, RRP8, RSL1D1, RSRC1, RTCB, RTRAF, RUVBL1, RUVBL2, SACM1L, SAFB, SAFB2, SAMM50, SAP18, SAP30BP, SBDS, SCAMP1, SCAMP3, SCCPDH, SCD, SCFD1, SCFD2, SCO1, SCYL1, SDAD1, SDCBP, SDHA, SEC13, SEC16A, SEC22A, SEC22B, SEC23A, SEC24A, SEC24B, SEC61A1, SEC63, SEMA3B, SENP1, SENP2, SEPTIN9, SERBP1, SERPINH1, SET, SF1, SF3A1, SF3A2, SF3A3, SF3B1, SF3B2, SF3B3, SF3B4, SF3B5, SF3B6, SFN, SFPQ, SFXN1, SFXN3, SGMS1, SGPL1, SKIC3, SKP1, SLC12A2, SLC12A4, SLC12A7, SLC16A1, SLC16A3, SLC16A7, SLC1A5, SLC20A1, SLC25A1, SLC25A10, SLC25A11, SLC25A12, SLC25A13, SLC25A17, SLC25A24, SLC25A3, SLC25A32, SLC25A4, SLC25A5, SLC25A6, SLC27A2, SLC27A4, SLC2A1, SLC30A5, SLC30A6, SLC30A7, SLC35B2, SLC38A1, SLC38A2, SLC38A5, SLC39A10, SLC39A13, SLC39A14, SLC39A6, SLC39A7, SLC3A2, SLC4A7, SLC7A2, SLFN5, SLTM, SMARCA1, SMARCA2, SMARCA4, SMARCA5, SMARCC1, SMARCC2, SMARCD2, SMC3, SMC4, SMPD4, SMYD3, SNAP23, SNIP1, SNRNP200, SNRPA, SNRPA1, SNRPB2, SNRPC, SNRPD1, SNRPD2, SNRPD3, SNRPE, SNRPF, SNTB2, SNW1, SNX33, SNX9, SOAT1, SON, SORBS2, SPCS1, SPCS2, SPEN, SPOP, SPOUT1, SPTAN1, SPTBN1, SPTBN2, SPTLC1, SPTY2D1, SRP14, SRP68, SRPRA, SRPRB, SRRM1, SRRT, SRSF1, SRSF10, SRSF7, SRSF9, SSBP1, SSBP2, SSBP3, SSR4, SSRP1, STAT1, STAT3, STEAP3, STK11IP, STOM, STOML2, STRAP, STT3B, STXBP1, STXBP3, SUMO3, SURF4, SYDE1, SYNCRIP, SYNPO, TAF15, TAGLN2, TAMM41, TAOK1, TAOK2, TARS1, TARS2, TBC1D10B, TBC1D15, TBC1D2, TBC1D5, TBCD, TBK1, TBL1XR1, TBL2, TBL3, TCAF1, TCERG1, TCIRG1, TCP1, TDRD3, TECR, TELO2, TERF2, TES, TEX10, TFAM, TFB1M, TFB2M, TFIP11, TFPI, TFRC, THEM6, THOC2, THOC6, THRAP3, THY1, TIMM29, TIMM50, TJP2, TLN1, TM9SF1, TMCO1, TMEM11, TMEM126A, TMEM165, TMEM201, TMEM223, TMEM41A, TMEM43, TMEM59, TMEM87A, TMEM97, TMOD1, TMPO, TMT1A, TMTC3, TNFAIP1, TNFAIP2, TNFAIP3, TNK1, TNPO1, TNPO3, TOE1, TOMM20, TOMM34, TOMM40, TOP2A, TOP3B, TOR1AIP1, TOR4A, TOX4, TP53RK, TPM1, TPM2, TPM4, TPR, TRAF2, TRAF4, TRAM1, TRAP1, TRIM25, TRIM28, TRIM32, TRIM56, TRIP12, TRIP13, TRMT10C, TRRAP, TSG101, TSLIG3A, TSLIG3B, TTYH3, TUBA1B, TUBA1C, TUBA4A, TUBAL3, TUBB, TUBB3, TUBB4A, TUBB6, TUBB8, TUBGCP2, TUBGCP3, TUBGCP4, TUFM, TUSC1, TWF2, TXNRD1, U2AF1, U2AF2, U2SURP, UBA2, UBAP2L, UBE2I, UBE2S, UBE3A, UBE3C, UBE4B, UBL4A, UBQLN1, UBQLN2, UBR1, UBR2, UBR4, UBR5, UCHL5, UCK2, UGCG, UGDH, UGT8, UMPS, UNC13D, UNC45A, UPF1, UPF3B, UQCRC2, UQCRQ, URB1, URB2, USP10, USP22, USP24, USP39, USP48, USP5, USP6NL, USP7, USP8, USP9X, UTP14A, UTP15, UTP20, UTP4, VANGL1, VAPA, VAPB, VARS1, VAV2, VDAC1, VDAC2, VDAC3, VIRMA, VKORC1, VPS28, VPS33B, VPS35L, VPS37B, VPS45, VPS4A, VPS4B, VRK2, VWA8, WASHC4, WASHC5, WASL, WBP11, WBP2, WDFY1, WDR12, WDR26, WDR33, WDR5, WIZ, WNT5A, WRNIP1, WTAP, WWP1, XPO1, XPO5, XPO6, XPO7, XPOT, XRCC5, XRCC6, XRN2, YARS1, YARS2, YBX1, YIF1A, YIPF3, YLPM1, YTHDC1, YWHAG, YWHAH, YWHAQ, YWHAZ, ZC2HC1A, ZC3H13, ZC3H18, ZC3H4, ZC3HAV1, ZFC3H1, ZFR, ZFYVE16, ZGPAT, ZIC2, ZMPSTE24, ZNF318, ZNF444, ZNF512B, ZNF579, ZNF622, ZNF638, ZW10
Column: elife-87386-supp1.xlsx-Biological_replicates_2_and_3-Gene_names

Genes (41): ALYREF, BAG1, BRAT1, CDKN2A, CHERP, DDX1, DHX36, DIDO1, EWSR1, FOCAD, GSK3B, HNRNPA1, HNRNPU, KHDRBS3, LPP, LSM11, LSM14A, LSM4, NPEPPS, PCF11, POLDIP3, PPIL1, PPP1R10, PRRC2C, RANGAP1, RNF25, RPL10A, RPL17, RPL23, RPS16, RTCB, SEC16A, SF1, SF3B6, SRRT, TAF15, TBL1XR1, TOP3B, TRAF2, TSLIG3A, ZC3H4
Column: elife-87386-supp3.xlsx-NON_Ub_HS_proteins_Mock_infect-Unnamed_2

Genes (49): ACTR3, AFG2B, ALG5, ATAD1, ATP5PB, COPS2, COPS6, DDX10, DDX39B, DEGS1, ECI2, EPB41L2, GDF15, GEMIN2, GLT8D2, GTF2I, IGSF10, LDB1, LMF2, LPGAT1, MAK16, MICU1, MRPL47, MTCH1, MYOF, NMNAT1, OCIAD2, PIP5K1A, PLOD1, PPP2R1A, PRP4K, PTGES2, PTPRF, PUM3, RHBDD1, RMDN3, RNF24, RTN4, SEC11A, SLC20A1, SLC30A6, SLC39A6, SPTBN1, SRSF8, STT3B, TASOR, THOC6, VARS1, YIPF3
Column: elife-87386-supp3.xlsx-NON_Ub_HS_proteins_CT_infect-Unnamed_2

Genes (29): ALYREF, BRAT1, CDKN2A, CHERP, DIDO1, FOCAD, GSK3B, HNRNPU, LPP, LSM11, LSM14A, NPEPPS, PCF11, POLDIP3, PPP1R10, PRRC2C, RANGAP1, RNF25, RPL10A, RPL27A, RPS16, RTCB, SF1, SF3B6, TBL1XR1, TOP3B, TRAF2, TSLIG3A, ZC3H4
Column: elife-87386-supp4.xlsx-Annotation-Gene_Symbol

Genes (23): CDIP1, CRIP3, CSPP1, DDIT4, DOCK7, ERH, GGPS1, ITCH, MNS1, NMUR2, NOLC1, PARP4, PDE6C, RAD54L2, SEMA3E, SKA2, SLC1A5, SLC4A8, THAP9, TIGD3, TMEM59, TXNDC2, ZC3H7A
Column: elife-87386-supp6.xlsx-LC_MS_MS_data_R1-R3-Unnamed_2

Paper: PMC10942603
